Paper: PMC7661765
Source: Rummagene, which extracts columns of genes from supplementary tables. Genes are given as human symbols even where the study used another organism, and not in the table's order.

Column: jiaa418_suppl_supplementary_material.docx-1-Gene
Caption: carotid arteries could be detected between patients with asymptomatic and those with symptomatic disease (**Supplementary Figure 1**)  Click here for additional data file
Genes (11): JAML CLDN1 CLMP JAM2 F11R CDH1 ESAM OCLN CLDN3 CDH2 JAM3
